Gene lists read by software from the paper's tables and supplementary files (Rummagene). Names were converted to human gene symbols, whatever the organism studied; row order is not kept.

Genes (7): FAS, GK, GOT2, KLK15, PDK1, PKM, SLC2A1
Column: fmed-12-1716614.nxml-Table_1-Genes

Paper: PMC12675340
